Paper: PMC10830479 (part 2 of 3)
Source: Rummagene, which extracts columns of genes from supplementary tables. Genes are given as human symbols even where the study used another organism, and not in the table's order.

Column: 41467_2024_45143_MOESM13_ESM.xlsx-Supp_Data_10-Supplementary_Data_10_Differentially_expressed_genes_between_perivascular_subclusters_during_myometrial_aging
Genes (2453): A1BG, A2M, AAK1, AASS, ABCA1, ABCA5, ABCA8, ABCF1, ABHD17B, ABHD2, ABHD3, ABHD5, ABI1, ABI3BP, ABL1, ABL2, ABTB2, ACACA, ACADVL, ACAP2, ACBD6, ACKR3, ACSS3, ACTA2, ACTB, ACTG1, ACTG2, ACTN1, ACTN4, ADAM10, ADAM17, ADAMTS1, ADAMTS12, ADAMTS4, ADAMTS8, ADAMTS9, ADAMTSL3, ADARB1, ADCY3, ADCY9, ADGRF5, ADGRL2, ADGRL3, ADH1B, ADH5, ADIPOR2, ADIRF, ADISSP, ADK, ADNP2, ADRA2C, AEBP1, AEBP2, AFF1, AFF3, AFF4, AGAP1, AGO2, AGO3, AGTR1, AHCTF1, AHCYL1, AHI1, AHR, AIMP1, AK1, AKAP12, AKAP13, AKAP9, AKT3, ALDH2, ALG13, ALKBH7, ALMS1, AMD1, AMOTL1, ANAPC11, ANGPT1, ANGPTL1, ANK2, ANKH, ANKHD1, ANKIB1, ANKRD11, ANKRD12, ANKRD17, ANKRD28, ANKRD29, ANKRD36, ANKRD36C, ANKS1B, ANO1, ANO10, ANO3, ANO6, ANP32B, ANTXR1, ANTXR2, ANXA11, ANXA2, ANXA5, ANXA6, ANXA7, AOC3, AOPEP, AP1AR, AP1G1, AP2M1, AP3B1, APBB2, APC, APEX1, APOE, APOLD1, APP, APPL2, APRT, ARB2A, ARF1, ARFGAP3, ARHGAP10, ARHGAP12, ARHGAP15, ARHGAP21, ARHGAP26, ARHGAP29, ARHGAP35, ARHGAP5, ARHGAP6, ARHGDIA, ARHGDIB, ARHGEF12, ARHGEF28, ARHGEF7, ARID1A, ARID1B, ARID2, ARID4A, ARID4B, ARID5B, ARIH1, ARL15, ARL17B, ARL2, ARL6IP4, ARL6IP5, ARLN, ARMCX4, ARPC1A, ARPC1B, ARPC2, ARPC3, ARPC5, ASAP1, ASAP2, ASCC3, ASH1L, ASPH, ASPN, ASTN2, ASXL1, ATAD2B, ATF3, ATF6, ATF7IP, ATG7, ATM, ATOSA, ATP10A, ATP11C, ATP13A3, ATP1A1, ATP1A2, ATP1B3, ATP2A2, ATP2B1, ATP2B4, ATP5F1A, ATP5F1B, ATP5F1C, ATP5F1D, ATP5F1E, ATP5IF1, ATP5MC1, ATP5MC2, ATP5MC3, ATP5ME, ATP5MF, ATP5MG, ATP5MJ, ATP5MK, ATP5PB, ATP5PD, ATP5PF, ATP5PO, ATP6V0C, ATP6V0E1, ATP6V1G1, ATP8B1, ATP9B, ATRAID, ATRX, ATXN1, ATXN10, ATXN2, ATXN7, AUH, AURKAIP1, AUTS2, AVPR1A, AXL, B2M, B3GALNT2, B4GALT1, B4GALT5, BABAM2, BACH1, BACH2, BAG3, BANF1, BAZ1A, BAZ1B, BAZ2A, BAZ2B, BBLN, BBS9, BBX, BCAM, BCAP29, BCAR3, BCAS2, BCAS3, BCL3, BCL6, BCL7C, BCLAF1, BCR, BDP1, BEX3, BGN, BHLHE40, BICRAL, BIRC6, BLOC1S1, BLOC1S6, BLTP1, BMERB1, BMPR1A, BMPR2, BNIP3L, BOD1L1, BPTF, BRAF, BRD10, BRI3, BRK1, BRWD1, BSG, BST2, BTBD7, BTBD9, BTF3, BTG2, BZW1, BZW2, C11orf96, C12orf57, C12orf75, C19orf53, C1QBP, C1QTNF1, C1R, C1RL, C1S, C1orf21, C1orf54, C2CD5, C5orf24, CACNA1C, CACNA1D, CACNA2D1, CACNA2D3, CACNB2, CADM1, CADPS2, CALD1, CALM3, CALR, CAMK1D, CAMK2D, CAMK2N1, CAMLG, CAMSAP2, CANX, CAP1, CAPNS1, CARMIL1, CASK, CASQ2, CAV1, CAV2, CAVIN1, CAVIN3, CBFA2T2, CBLB, CBX3, CCDC107, CCDC171, CCDC3, CCDC71L, CCDC80, CCDC85A, CCDC85B, CCDC88A, CCL2, CCN1, CCN2, CCN3, CCN5, CCND1, CCNH, CCNI, CCNL1, CCNY, CCNYL1, CCSER2, CCT3, CCT5, CCT7, CD151, CD44, CD55, CD59, CD63, CD81, CD9, CDC37, CDC42, CDC42BPA, CDC42EP4, CDH11, CDH13, CDH6, CDK11B, CDK13, CDK14, CDK17, CDK2AP2, CDK8, CDKAL1, CDKN1A, CDKN1C, CDKN2D, CDR2, CEBPB, CEBPD, CEBPG, CELF1, CELF2, CEMIP2, CENPC, CENPP, CEP83, CEP85L, CERS6, CERT1, CFAP97, CFD, CFH, CFL1, CFLAR, CHCHD10, CHCHD2, CHCHD3, CHD1, CHD2, CHD6, CHD9, CHKA, CHMP2A, CHMP4A, CHORDC1, CHST8, CHSY1, CHSY3, CHURC1, CIAO2B, CIRBP, CKB, CLASP1, CLASP2, CLCN3, CLIC1, CLIP1, CLK1, CLMN, CLOCK, CLTA, CLU, CMIP, CMSS1, CNN1, CNN3, CNOT2, CNOT4, CNOT6L, CNR1, CNTLN, CNTN4, COBLL1, COG5, COL14A1, COL18A1, COL1A1, COL1A2, COL21A1, COL25A1, COL27A1, COL3A1, COL4A1, COL4A2, COL4A5, COL5A3, COL6A2, COMMD1, COMMD6, COP1, COPE, COPS6, COPS9, CORO1B, COX14, COX17, COX20, COX4I1, COX4I2, COX5B, COX6A1, COX6B1, COX6C, COX7A1, COX7A2, COX7A2L, COX7B, COX7C, COX8A, COXFA4, COXFA4L2, CPD, CPEB2, CPEB4, CPED1, CPLANE1, CPNE8, CPQ, CREBBP, CREBRF, CREM, CRIM1, CRIP1, CRIP2, CRISPLD2, CRTAP, CRY1, CRYAB, CSAD, CSNK1D, CSNK2B, CSPP1, CSRNP1, CSRP1, CST3, CTBP2, CTDSP1, CTNNA3, CTNNAL1, CTNNB1, CTNND1, CTR9, CTSB, CTSC, CTSD, CTSF, CTSL, CUL1, CUL3, CUL4A, CUTA, CUX1, CWF19L2, CXCL12, CYB5R3, CYC1, CYCS, CYFIP1, CYP51A1, CYP7B1, CYSTM1, DAAM1, DAAM2, DAB1, DAB2IP, DACH2, DAD1, DAZAP2, DBI, DBNDD2, DCAF5, DCAF6, DCBLD1, DCBLD2, DCLK2, DCN, DCTN2, DCTN3, DCXR, DDAH2, DDIT4, DDR2, DDT, DDX10, DDX17, DDX18, DDX21, DDX24, DEGS1, DENND1A, DENND4A, DENND4C, DENND5A, DENND5B, DENND6A, DEPP1, DES, DGKB, DGKD, DGKG, DGKH, DGUOK, DHRS3, DIAPH2, DIMT1, DIP2B, DIP2C, DIPK1A, DIS3L2, DIXDC1, DLC1, DLG1, DLG2, DLG5, DLGAP4, DMD, DMXL1, DNAAF9, DNAJA1, DNAJB1, DNAJB4, DNAJB6, DNAJB9, DNAJC1, DNAJC19, DNAJC8, DNM1L, DNTTIP2, DOCK1, DOCK3, DOCK4, DOCK7, DOCK9, DPM3, DPP7, DPY19L2, DPYD, DRAP1, DRC8, DSE, DST, DSTN, DTNA, DUSP1, DUSP16, DUSP8, DYM, DYNC1I1, DYNC2H1, DYNLL1, DYNLRB1, DYNLT3, DYRK1A, EBF1, EBF2, ECE1, ECHDC2, ECHS1, ECI1, ECPAS, ECRG4, EDA, EDF1, EDIL3, EDNRA, EEA1, EEF1A1, EEF1B2, EEF1D, EEF1G, EEF2, EEF2K, EFHD1, EFNA1, EFNB2, EFR3A, EGFLAM, EGFR, EGR1, EGR3, EHBP1, EHD2, EHMT1, EI24, EID1, EIF1AX, EIF2AK3, EIF2S3, EIF3D, EIF3E, EIF3F, EIF3G, EIF3I, EIF3J, EIF3K, EIF3L, EIF3M, EIF4A1, EIF4A3, EIF4B, EIF4E, EIF4G3, EIF5, EIF5A, ELF1, ELF2, ELL, ELL2, ELN, ELOB, ELOVL5, ELP4, EMD, EML4, EMP1, EMX2, ENAH, ENDOD1, ENO1, ENOX1, ENPEP, ENTREP1, EOLA2, EP300, EPAS1, EPB41, EPB41L2, EPB41L5, EPC1, EPC2, EPHX1, EPS15, EPS8, ERBIN, ERC1, ERCC1, ERF, ERG, ERH, ERN1, ERO1B, ERRFI1, ESAM, ESR1, ESYT2, ETFB, ETS2, ETV6, EVA1C, EVI5, EVL, EXOC4, EXOC6B, EXT1, EZH2, EZR, F10, FAAP20, FABP4, FADS3, FAF1, FAM107B, FAM133B, FAM13A, FAM193A, FAM241A, FAR1, FARP1, FARP2, FAT3, FAU, FBLIM1, FBN1, FBXL17, FBXL20, FBXL7, FBXO11, FBXO32, FBXW11, FBXW7, FCHO2, FCHSD2, FER, FERMT2, FEZ2, FGF7, FGFR1, FHL1, FHL2, FHL5, FIGN, FILIP1, FILIP1L, FIS1, FKBP1A, FKBP5, FKBP8, FLNA, FLOT1, FMNL2, FN1, FNBP1, FNBP4, FNDC3A, FNDC3B, FNIP1, FNIP2, FOS, FOSB, FOSL2, FOXC1, FOXJ3, FOXK2, FOXN3, FOXO1, FOXO3, FOXP1, FREM1, FRMD3, FRMD6, FRY, FRYL, FSTL1, FTH1, FTL, FTO, FUNDC2, FUS, FXYD6, FYN, GAB1, GAB2, GABARAP, GABARAPL1, GABARAPL2, GABBR1, GADD45A, GADD45B, GADD45G, GADD45GIP1, GALNT17, GALNT18, GALNT2, GAPDH, GAREM1, GARNL3, GARRE1, GAS6, GATA6, GATAD2A, GATAD2B, GBE1, GBF1, GCLM, GEM, GFOD1, GFPT2, GGT5, GHITM, GHR, GJA4, GJC1, GLA, GLDN, GLG1, GLI3, GLIS3, GLS, GLUL, GMDS, GNA12, GNAI1, GNAQ, GNB1, GNB2, GNG11, GNG5, GNG7, GOLGA4, GOLGB1, GOLM2, GPATCH8, GPBP1, GPBP1L1, GPC6, GPCPD1, GPHN, GPRC5A, GPRC5C, GPRIN3, GPX3, GPX4, GRB10, GRIN2A, GRK3, GRK5, GSK3B, GSN, GSTO1, GSTP1, GTF2B, GUCY1A1, GUCY1A2, GUK1, GULP1, GYPC, GZF1, H1-0, H1-10, H1-2, H2AC19, H2AC20, H2AJ, H2AZ1, H3-3A, H4C3, HADHA, HBEGF, HCFC1R1, HDAC4, HDAC8, HDAC9, HDGF, HDX, HEBP2, HECTD4, HELZ, HERC1, HERC2, HERC3, HERC4, HES1, HES4, HEXIM1, HEYL, HGSNAT, HIBADH, HIBCH, HIC1, HIF1A, HIF3A, HIGD1B, HIGD2A, HINT1, HIP1, HIPK2, HIPK3, HIVEP2, HIVEP3, HK1, HLA-A, HLA-B, HLA-C, HLA-E, HMBOX1, HMG20B, HMGB1, HMGCLL1, HMGCS1, HMGN2, HNMT, HNRNPA0, HNRNPA1, HNRNPAB, HNRNPDL, HNRNPH1, HOMER1, HPSE2, HRH2, HS2ST1, HS6ST3, HSBP1, HSD17B10, HSP90AA1, HSP90AB1, HSP90B1, HSPA12A, HSPA1A, HSPA1B, HSPA5, HSPA8, HSPB1, HSPB2, HSPD1, HSPE1, HSPH1, HTT, HYCC1, IARS1, ICAM1, ID1, ID2, ID3, ID4, IER2, IER3, IER5L, IFI16, IFITM1, IFITM2, IFITM3, IFRD1, IGF1R, IGF2R, IGFBP2, IGFBP4, IGFBP5, IGFBP6, IGFBP7, IL1R1, IL1RAP, IL1RAPL1, IL4R, IL6, IL6R, IL6ST, ILK, IMMP2L, IMPA2, IMPDH2, INAFM1, INHBA, INO80D, INPP4B, INPP5A, INSR, INTS6, INTS6L, IPO7, IQCJ-SCHIP1, IRF1, IRF2BP2, IRS2, ISCU, ISG15, ISYNA1, ITCH, ITFG1, ITGA1, ITGA8, ITGAV, ITGB1, ITIH3, ITIH5, ITM2B, ITM2C, ITPR1, ITPR2, ITPRIP, ITSN1, IVNS1ABP, JAK1, JAK2, JARID2, JAZF1, JMJD1C, JMY, JTB, JUN, JUNB, JUND, KALRN, KANK2, KANSL1, KANSL1L, KANTR, KAT2B, KAT6A, KAT6B, KCMF1, KCNAB1, KCND2, KCNE4, KCNJ8, KCNMA1, KDELR1, KDM2A, KDM3B, KDM4B, KDM4C, KDM5A, KDM6A, KDM6B, KDM7A, KDSR, KHDRBS3, KIAA0232, KIAA1217, KIAA1328, KIAA1958, KIF13A, KIF1B, KIF21A, KIRREL1, KLC1, KLF10, KLF11, KLF12, KLF2, KLF4, KLF6, KLF7, KLHL23, KLHL29, KMT2A, KMT2C, KMT2E, KMT5B, KPNA4, KRT10, KRTCAP2, KSR1, KTN1, L3MBTL4, LAMA3, LAMA4, LAMB1, LAMB2, LAMC1, LAMP1, LAMTOR1, LAMTOR4, LAMTOR5, LAPTM4A, LARGE1, LARP1B, LARP4, LARP4B, LBH, LCOR, LCORL, LDB2, LDB3, LDHA, LDHB, LDLR, LDLRAD3, LDLRAD4, LEPROT, LGALS1, LGALS3BP, LGI4, LHFPL2, LHFPL6, LIFR, LIMS1, LITAF, LMBR1, LMCD1, LMO3, LMO4, LMOD1, LONRF1, LONRF3, LPP, LRBA, LRCH1, LRCH3, LRIG1, LRP10, LRRC10B, LRRC23, LRRC32, LRRFIP1, LSM7, LTAP1, LTBP1, LTBP4, LUC7L, LUC7L3, LUZP1, LY6E, MACF1, MACROD2, MAF1, MAFF, MAGED2, MAGI1, MAGI2, MAGI3, MAMDC2, MAML2, MAML3, MAN1A1, MAN2A1, MAOA, MAP1LC3A, MAP2K1, MAP2K2, MAP2K3, MAP2K4, MAP3K2, MAP3K20, MAP3K3, MAP3K4, MAP3K5, MAP3K7CL, MAP4, MAP4K3, MAP4K4, MAP4K5, MAPK1, MAPK10, MAPK6, MAPK8, MAPKAPK2, MARCHF3, MARCKS, MARK1, MAST2, MAST4, MAT2A, MBD5, MBNL1, MBNL2, MBTD1, MCAM, MCL1, MCU, MDH1, MDH2, MDK, MED13, MED13L, MEF2A, MEF2C, MEIS1, MEIS2, MEOX2, METAP2, METRNL, MFAP4, MFGE8, MFHAS1, MGAT5, MGLL, MGMT, MGP, MGST3, MIB1, MICAL2, MICAL3, MICOS10, MICOS13, MICU1, MICU3, MID1IP1, MIDEAS, MIDN, MIF, MIPOL1, MITF, MKLN1, MKNK2, MLF1, MLF2, MLLT10, MLLT3, MLXIP, MMP24OS, MON2, MPDZ, MPG, MPST, MRFAP1, MRGPRF, MRPL18, MRPL20, MRPL33, MRPL41, MRPL43, MRPL51, MRPL52, MRPL57, MRPS21, MRPS24, MRPS6, MRTFA, MSRA, MT-ATP6, MT-ATP8, MT-CO1, MT-CO2, MT-CO3, MT-CYB, MT-ND1, MT-ND2, MT-ND3, MT-ND4, MT-ND4L, MT-ND5, MT-ND6, MT1A, MT1E, MT1M, MT1X, MT2A, MTA3, MTAP, MTHFD1L, MTMR3, MTUS1, MUSTN1, MXI1, MXRA7, MYC, MYCBP2, MYH10, MYH11, MYL12A, MYL12B, MYL6, MYL9, MYLIP, MYLK, MYO10, MYO1D, MYO1E, MYO3A, MYO9A, MYO9B, MYOF, MYOM2, MZT2A, MZT2B, N4BP2L1, N4BP2L2, NAA10, NAA38, NAALADL2, NABP1, NACA, NAF1, NAMPT, NAP1L1, NAPA, NASP, NAV1, NAV2, NBAS, NBEA, NBEAL1, NBL1, NCALD, NCK2, NCKAP1, NCOA1, NCOA2, NCOA3, NCOA6, NCOA7, NCOR1, NCOR2, NDEL1, NDRG1, NDRG2, NDUFA1, NDUFA11, NDUFA13, NDUFA2, NDUFA3, NDUFA7, NDUFAB1, NDUFAF2, NDUFAF3, NDUFAF6, NDUFB1, NDUFB10, NDUFB11, NDUFB2, NDUFB4, NDUFB7, NDUFB8, NDUFB9, NDUFC1, NDUFC2, NDUFS2, NDUFS5, NDUFS6, NDUFS7, NDUFS8, NDUFV1, NDUFV2, NECTIN3, NEDD8, NEDD9, NEGR1, NEK1, NEK7, NENF, NEO1, NEURL1B, NF1, NFAT5, NFATC1, NFATC2, NFATC3, NFE2L2, NFIA, NFIB, NFIC, NFIL3, NFIX, NFKBIA, NFKBIZ, NGF, NHERF2, NHP2, NHS, NIBAN1, NID1, NIPBL, NKD1, NKTR, NLGN1, NMD3, NME1, NME2, NME3, NME4, NMT2, NNMT, NOL10, NOL7, NOP53, NOP56, NOTCH3, NPAS3, NPC1, NPEPPS, NPHP3, NPNT, NPY1R, NR1D2, NR1H2, NR2F1, NR2F2, NR3C1, NR3C2, NR4A1, NR4A2, NR4A3, NRARP, NRF1, NRGN, NRIP1, NRIP2, NRP1, NRXN3, NSA2, NSMCE2, NSUN6, NT5C2, NT5DC2, NTN4, NTRK2, NTRK3, NUAK1, NUCLEOLIN, NUDC, NUDT4, NUFIP2, NUMB, NUP153, NUP98, NUPR1, NXN, NXT1, OAZ1, OAZ2, OGT, OPA1, OPA3, OSBPL10, OSBPL6, OSBPL8, OSBPL9, OSER1, OSMR, OSR2, OST4, OSTC, OTUD4, OXSR1, P4HA1, P4HB, PA2G4, PABPC1, PACS1, PACSIN2, PAFAH1B1, PAG1, PALLD, PAM, PAN3, PARD3, PARD3B, PARK7, PARM1, PARP14, PAWR, PAXBP1, PBX1, PBX3, PBXIP1, PCBP1, PCCA, PCDH10, PCDH9, PCF11, PCGF5, PCNX1, PCNX4, PCOLCE, PCSK1N, PCSK5, PCSK7, PCYOX1, PDAP1, PDE1A, PDE1C, PDE3A, PDE5A, PDE8A, PDGFA, PDGFC, PDGFRB, PDIA3, PDIA6, PDK3, PDK4, PDLIM1, PDLIM2, PDLIM3, PDLIM4, PDLIM5, PDLIM7, PDS5A, PDS5B, PDXDC1, PDZRN3, PDZRN4, PEA15, PEAK1, PEBP1, PEG10, PELI1, PELI2, PER1, PER2, PER3, PET100, PFDN5, PFKFB3, PFN1, PGAM1, PGAP1, PGF, PGK1, PGLS, PGM5, PHACTR1, PHACTR4, PHB2, PHC2, PHF1, PHF14, PHF20, PHF21A, PHIP, PHKB, PHLDA1, PHLDA2, PHLDB1, PHLDB2, PHLPP1, PHPT1, PI15, PI4KA, PIAS1, PIBF1, PICALM, PIGA, PIGN, PIGT, PIK3R1, PIN1, PIP4K2A, PIP5K1B, PITPNB, PITPNC1, PJA2, PKD2, PKIG, PKM, PKN2, PKP4, PLA2R1, PLAC9, PLAGL1, PLAUR, PLCB1, PLCB4, PLCG2, PLCL1, PLD1, PLEKHA4, PLEKHA5, PLEKHG2, PLEKHH2, PLK2, PLOD2, PLP2, PLPP1, PLPP3, PLS3, PLSCR1, PLXDC2, PLXNA2, PMEPA1, PNISR, PNO1, PNP, PNPLA2, PNRC2, PODN, POGZ, POLD4, POLR1D, POLR2A, POLR2I, POLR2J, POLR2L, POMP, POU2F1, PPA1, PPARD, PPARG, PPDPF, PPFIA2, PPIA, PPIB, PPM1B, PPM1L, PPP1CB, PPP1R10, PPP1R12A, PPP1R12B, PPP1R12C, PPP1R13B, PPP1R14A, PPP1R15A, PPP2CB, PPP2R2A, PPP2R2B, PPP2R3A, PPP2R5C, PPP2R5E, PPP3CA, PPP3CB, PPP3CC, PPP3R1, PPP4R3A, PPP6R3, PPRC1, PQBP1, PRDM16, PRDM2, PRDX2, PRDX5, PRELID1, PRELID2, PRELP, PRICKLE2, PRKAG2, PRKAR2B, PRKCA, PRKCE, PRKD1, PRKG1, PRKN, PRMT1, PRR16, PRRC2B, PRRC2C, PRRX1, PRUNE2, PSAP, PSMA1, PSMA2, PSMA7, PSMB1, PSMB2, PSMB3, PSMB4, PSMB5, PSMB6, PSMC3, PSMC5, PSMD4, PSMD7, PSMD8, PSME1, PSME2, PSME4, PTBP2, PTBP3, PTEN, PTH1R, PTK2, PTMA, PTMS, PTN, PTP4A3, PTPN12, PTPN13, PTPRD, PTPRG, PTPRK, PTPRM, PTPRS, PUM1, PUM2, PUS7, PYURF, QKI, QRICH1, QTMAN, R3HDM1, R3HDM2, RAB10, RAB11FIP3, RAB13, RAB21, RAB23, RAB27A, RAB31, RAB34, RAB6A, RAB7A, RABAC1, RABEP1, RABGAP1, RABGAP1L, RABGEF1, RAC1, RACK1, RAD23A, RAD51B, RAF1, RALGAPA1, RALGPS2, RALY, RAMP1, RAN, RANBP1, RAP1A, RAP1B, RAPGEF2, RAPGEF6, RAPH1, RARRES2, RASA1, RASA2, RASAL2, RASL12, RASSF1, RASSF3, RASSF8, RB1, RB1CC1, RBBP6, RBFOX2, RBIS, RBKS, RBM3, RBM33, RBM5, RBM6, RBM7, RBM8A, RBMS1, RBMS2, RBMS3, RBPMS, RC3H1, RCAN1, RCAN2, RCL1, RCOR1, RCOR3, RER1, RERE, RERG, RERGL, RESF1, REV3L, REX1BD, REXO2, RFTN1, RFX2, RFX3, RGL3, RGS16, RGS2, RGS5, RGS6, RHOA, RHOB, RHOBTB3, RHOC, RIC1, RICTOR, RIF1, RIGI, RIN2, RIPK1, RIPOR2, RNASE4, RNASEK, RND3, RNF122, RNF130, RNF145, RNF149, RNF150, RNF152, RNF169, RNF38, RNH1, RNPC3, ROBO1, ROCK2, ROMO1, ROR1, RORA, RPL10, RPL10A, RPL11, RPL12, RPL13, RPL13A, RPL14, RPL15, RPL17, RPL18, RPL18A, RPL19, RPL21, RPL22, RPL22L1, RPL23, RPL23A, RPL24, RPL26, RPL27, RPL27A, RPL28, RPL29, RPL3, RPL30, RPL31, RPL32, RPL34, RPL35, RPL35A, RPL36, RPL36A, RPL36AL, RPL37, RPL37A, RPL38, RPL39, RPL4, RPL41, RPL5, RPL6, RPL7, RPL7A, RPL8, RPL9, RPLP0, RPLP1, RPLP2, RPRD1A, RPRD2, RPS10, RPS11, RPS12, RPS13, RPS14, RPS15, RPS15A, RPS16, RPS17, RPS18, RPS19, RPS19BP1, RPS2, RPS20, RPS21, RPS23, RPS24, RPS25, RPS26, RPS27, RPS27A, RPS28, RPS29, RPS3, RPS3A, RPS4X, RPS5, RPS6, RPS6KA3, RPS6KA5, RPS6KC1, RPS7, RPS8, RPS9, RPSA, RPTOR, RRAD, RRAS, RRAS2, RRBP1, RSL1D1, RSL24D1, RSRP1, RTN1, RTN3, RTN4, RTRAF, RUFY3, RUNX1, RUNX1T1, RWDD1, RYBP, RYR2, S100A10, S100A11, S100A13, S100A4, S100A6, SAFB2, SAMD4A, SAMHD1, SAP18, SARAF, SASH1, SAT1, SAT2, SBDS, SBF2, SCAF11, SCAND1, SCAPER, SCFD2, SCLT1, SCMH1, SCML1, SCN3A, SCX, SCYL2, SDC2, SDHD, SDK1, SEC11A, SEC24B, SEC61B, SEC61G, SELENOH, SELENOM, SELENOW, SEM1, SEMA4A, SEMA5A, SEMA5B, SENP5, SENP6, SEPHS2, SEPTIN11, SEPTIN2, SEPTIN7, SEPTIN9, SERBP1, SERF2, SERINC1, SERINC5, SERPINB1, SERPINB9, SERPING1, SERPINH1, SERPINI1, SERTAD1, SERTAD3, SESN1, SESN2, SESN3, SESTD1, SET, SETBP1, SETD2, SETD5, SF3B1, SF3B2, SF3B5, SF3B6, SFPQ, SFSWAP, SGIP1, SGMS1, SGMS2, SH3BGRL3, SH3D19, SH3PXD2A, SH3RF1, SH3RF3, SHB, SHLD2, SIK2, SIK3, SIPA1L1, SIRAL2, SIRT1, SIVA1, SKAP2, SKI, SKP1, SLC12A2, SLC16A1, SLC19A2, SLC20A2, SLC24A3, SLC25A13, SLC25A3, SLC25A33, SLC25A37, SLC25A4, SLC25A5, SLC25A6, SLC2A13, SLC2A4RG, SLC35F5, SLC38A1, SLC38A11, SLC38A2, SLC39A1, SLC39A11, SLC39A14, SLC40A1, SLC41A1, SLC4A7, SLC7A1, SLC7A2, SLC8A1, SLC9A1, SLCO3A1, SLCO5A1, SLIRP, SLIT2, SLIT3, SMAD3, SMAD7, SMAD9, SMARCA1, SMARCA2, SMARCC1, SMC5, SMC6, SMCHD1, SMDT1, SMG1, SMG6, SMIM12, SMIM19, SMTN, SMURF1, SMURF2, SMYD3, SNCG, SND1, SNED1, SNF8, SNRK, SNRNP70, SNRPB, SNRPB2, SNRPD1, SNRPD2, SNRPD3, SNRPE, SNRPF, SNRPG, SNTB1, SNU13, SNX29, SNX3, SNX31, SNX9, SOAT1, SOBP, SOCS2, SOCS3, SOD1, SOD3, SORBS1, SORBS3, SORT1, SOS1, SOS2, SOX13, SOX4, SOX5, SOX6, SP100, SP3, SPAG9, SPARC, SPARCL1, SPATS2L, SPCS1, SPCS2, SPECC1L, SPEN, SPIDR, SPIRE1, SPPL3, SPRED1, SPRED2, SPSB1, SPTAN1, SPTBN1, SQSTM1, SREBF2, SRGAP1, SRP14, SRPK2, SRSF10, SRSF11, SRSF3, SRSF9, SSBP1, SSBP2, SSBP3, SSBP4, SSR2, SSR3, SSR4, SSTR2, ST13, ST3GAL1, ST6GALNAC6, STAG1, STAMBPL1, STARD9, STAU2, STEAP4, STIM1, STING1, STK17A, STK24, STK3, STOM, STOML2, STRAP, STUB1, STXBP5, SUB1, SUCO, SUGCT, SULF1, SUMO2, SUN1, SUN2, SUPT3H, SURF1, SUSD5, SUSD6, SVIL, SYF2, SYN3, SYNE1, SYNE2, SYNM, SYNPO2, SYTL2, TACC1, TACC2, TAF1, TAF3, TAF4B, TAF7, TAGLN, TAGLN2, TALDO1, TAOK1, TAOK3, TARS3, TASOR2, TASP1, TAX1BP1, TBC1D1, TBC1D15, TBC1D5, TBC1D8, TBCK, TBL1X, TBX2, TCEA1, TCEAL3, TCEAL4, TCEAL9, TCF12, TCF4, TCF7L1, TCF7L2, TEAD1, TEAD3, TEAD4, TECR, TENT2, TENT4A, TENT4B, TENT5A, TES, TFDP2, TFPI, TFRC, TGFB1, TGFB1I1, TGFBI, TGFBR1, TGFBR2, TGFBR3, TGM2, THBS1, THOC2, THOC7, THRB, THSD4, THY1, TIMM13, TIMP1, TIMP3, TINAGL1, TIPARP, TIPRL, TKT, TLE1, TLE2, TLE4, TLE5, TLK2, TLN1, TM4SF1, TMA7, TMBIM1, TMBIM4, TMCC1, TMED2, TMEM131, TMEM132C, TMEM147, TMEM14B, TMEM14C, TMEM165, TMEM176A, TMEM176B, TMEM219, TMEM245, TMEM256, TMEM258, TMEM38B, TMEM43, TMEM50A, TMEM59, TMEM87A, TMOD1, TMSB10, TMSB4X, TMTC1, TNC, TNFRSF10D, TNFRSF1A, TNFSF12, TNIK, TNKS, TNRC18, TNRC6A, TNRC6B, TNRC6C, TNS1, TNS3, TOB1, TOB2, TOM1L2, TOMM20, TOMM6, TOMM7, TOP1, TP53BP2, TPI1, TPM1, TPM2, TPM4, TPPP3, TPST1, TPT1, TRA2A, TRA2B, TRABD2B, TRAK1, TRAPPC2L, TRAPPC5, TRERF1, TRIB1, TRIM24, TRIM33, TRIM44, TRIO, TRIP11, TRIP12, TRIR, TRMT112, TRPC1, TRPM7, TRPS1, TRRAP, TSC22D1, TSC22D2, TSC22D3, TSHZ2, TSPAN12, TSPO, TSPYL2, TTBK2, TTC17, TTC19, TTC21B, TTC28, TTC3, TTLL7, TUBA1A, TUBA1B, TUBA1C, TUBB, TUBB4B, TUBB6, TUFM, TWSG1, TXLNG, TXN, TXNIP, TXNRD1, TYMP, UACA, UAP1, UBA2, UBA52, UBA6, UBAP1, UBAP2, UBB, UBC, UBE2D3, UBE2E2, UBE2G1, UBE2H, UBE2K, UBE2M, UBE3A, UBE3C, UBL3, UBL5, UBR3, UBR4, UBR5, UBTD2, UBXN1, UCK2, UFC1, UGCG, UGDH, UGGT2, UNC13B, UNC5C, UPF2, UQCR10, UQCR11, UQCRB, UQCRH, UQCRQ, USP12, USP15, USP24, USP25, USP3, USP34, USP36, USP37, USP47, USP53, USP8, USP9X, UST, UTRN, UVRAG, UXT, VAMP3, VAMP5, VAPA, VASN, VCL, VCP, VDAC1, VDAC2, VEGFB, VGLL4, VIM, VMP1, VPS13B, VPS13C, VPS13D, VPS28, VPS29, VPS37B, VPS51, VSIR, VSTM4, VTI1A, VWA1, WAC, WBP2, WDFY2, WDFY3, WDPCP, WDR1, WDR33, WDR37, WDR43, WDR70, WDR83OS, WNK1, WRN, WTIP, WWC2, WWOX, WWTR1, XBP1, XPR1, XRCC6, XRN1, XRRA1, XYLT1, YAF2, YAP1, YARS1, YBX1, YBX3, YES1, YLPM1, YPEL2, YWHAB, YWHAE, YWHAG, YWHAH, ZBTB16, ZBTB20, ZBTB35, ZBTB38, ZBTB7C, ZC2HC1A, ZC3H15, ZC3HAV1, ZCCHC2, ZCCHC7, ZDHHC14, ZDHHC17, ZEB1, ZEB2, ZFAND1, ZFAND3, ZFAND5, ZFC3H1, ZFHX3, ZFP36, ZFP36L1, ZFP36L2, ZFPM2, ZFX, ZFYVE16, ZFYVE9, ZHX2, ZHX3, ZMIZ1, ZMYM2, ZMYND11, ZNF141, ZNF148, ZNF24, ZNF280D, ZNF292, ZNF331, ZNF37A, ZNF407, ZNF410, ZNF451, ZNF521, ZNF609, ZNF638, ZNF644, ZNF704, ZNF91, ZNHIT1, ZSWIM6

Column: 41467_2024_45143_MOESM15_ESM.xlsx-Supp_Data_12-Supplementary_Data_12_Differentially_expressed_genes_between_immune_subclusters_during_myometrial_aging
Genes (1263): ABHD12, ABHD17A, ABL1, ABL2, ACAP2, ACTN1, ACTR2, ADAM10, ADGRB3, ADGRE2, ADGRE5, ADIRF, ADM, ADNP2, ADORA2A, AEBP2, AFF1, AFF3, AGO3, AGTRAP, AHCYL1, AHNAK, AHR, AHRR, AHSA1, AK5, AKAP9, AKIRIN2, AKR1C3, AKT3, AMD1, AMPD3, ANKLE2, ANKRD12, ANKRD17, ANKRD28, ANKRD44, ANKS1A, ANPEP, ANXA2, AOAH, AP2S1, APBA2, APOBEC3G, AQP9, ARAP2, ARB2A, AREG, ARF5, ARGLU1, ARHGAP10, ARHGAP12, ARHGAP15, ARHGAP24, ARHGAP26, ARHGAP31, ARHGAP6, ARHGAP9, ARHGDIA, ARHGEF6, ARHGEF7, ARID1B, ARID2, ARID5A, ARID5B, ARL15, ARL4C, ARL5B, ARPC4, ARPC5, ARRDC3, ASAP1, ASCC3, ASXL2, ATAD2B, ATF3, ATF6, ATF7IP, ATG2A, ATG5, ATM, ATOX1, ATP1B1, ATP1B3, ATP5F1E, ATP5MC2, ATP5ME, ATP5MF, ATP5MK, ATP6V0A1, ATP6V0B, ATP8B4, ATRX, ATXN1, ATXN7, AUTS2, AZIN1, B3GNT2, B4GALT1, BABAM2, BAG3, BASP1, BAZ2B, BBLN, BBX, BCAS3, BCAT1, BCL11B, BCL2, BCL2A1, BDP1, BICDL1, BICRAL, BIRC3, BMAL1, BMP2K, BMPR2, BNC2, BORCS5, BPTF, BRAF, BRD10, BRWD1, BTBD9, BTD, BTF3, BTG2, C11orf96, C12orf57, C19orf38, CACYBP, CALCRL, CALHM6, CAMK1D, CAMK2D, CAMTA1, CAPG, CARD11, CARD16, CASP1, CASZ1, CAVIN2, CCDC47, CCDC71L, CCDC91, CCDC93, CCL20, CCL3L1, CCL4, CCL4L2, CCL5, CCND2, CCND3, CCNH, CD163, CD164, CD2, CD226, CD247, CD2AP, CD38, CD3D, CD3E, CD3G, CD44, CD5, CD52, CD55, CD59, CD6, CD7, CD74, CD81, CD82, CD83, CD86, CD93, CD96, CDA, CDC42EP3, CDK13, CDK17, CDK6, CDKN1A, CDYL, CEBPB, CEBPD, CELF2, CEP128, CES1, CFD, CFDP1, CFP, CHCHD3, CHD1, CHD6, CHD9, CHMP2A, CHMP3, CHST11, CHST15, CHST2, CIB1, CIMAP1B, CKAP4, CLASP2, CLEC12A, CLEC2B, CLEC2D, CLEC4E, CLEC7A, CLIP1, CLK1, CLN8, CLU, CMC1, CMIP, CMSS1, CNIH4, CNOT4, CNTLN, COA1, COG5, COMMD1, COMMD10, COPE, CORO1C, COX17, COX6A1, CPD, CPEB4, CPED1, CPNE8, CRADD, CRAMP1, CREB5, CREBRF, CRIP1, CROCC, CRTAP, CRYBG1, CSGALNACT2, CSRP1, CST3, CSTA, CTBP2, CTNNA1, CTNND1, CTSD, CTSL, CTSW, CX3CR1, CXCL16, CXCL8, CXCR4, CYBA, CYP1B1, DBI, DCN, DCP2, DDIT4, DDT, DDX17, DDX18, DDX39B, DDX46, DDX6, DDX60L, DENND1A, DENND4A, DENND5A, DHRS3, DHRS7, DISC1, DLG2, DMD, DNAAF1, DNAAF9, DNAJB14, DNTTIP2, DOCK2, DOCK5, DOT1L, DPYD, DPYSL2, DRAM1, DRAP1, DRC8, DST, DSTN, DTHD1, DUSP2, DUSP6, DYM, EAF1, ECE1, ECPAS, EDEM1, EEA1, EEF1A1, EEF1B2, EEF1D, EEF1G, EEIG2, EGR1, EHD1, EID1, EID3, EIF1, EIF1B, EIF3A, EIF3E, EIF3G, EIF4A2, EIF4B, EIF4E, EIF4G3, EIF5A, ELL2, ELMO1, ELOB, EMB, EML4, EMP1, EMP3, EPB41L2, EPC2, EPS15, EPS8, EREG, ERICH1, ESR1, ESYT2, ETNK1, ETS1, EXOC4, EXT1, EZR, F3, FAF1, FAM133B, FAM13A, FAM177A1, FAM20A, FAM43A, FAU, FBXL17, FBXO34, FBXW7, FCAR, FCER1G, FCGR3A, FCHSD2, FCRL6, FEM1C, FERMT3, FGR, FHIT, FILIP1L, FKBP1A, FKBP4, FKBP5, FLNA, FLT1, FNBP1, FNDC3A, FOS, FOSB, FOSL1, FOSL2, FOXN3, FOXO1, FOXP1, FPR1, FPR3, FRMD4B, FRY, FTH1, FTL, FYB1, G6PD, GABARAPL1, GADD45A, GADD45B, GALM, GALNT11, GAPDH, GAPT, GBP1, GBP2, GCC2, GCH1, GCLM, GFOD1, GFRA2, GIGYF2, GIMAP4, GLT1D1, GMFG, GNA13, GNA15, GNB4, GNG5, GNPTAB, GOLGB1, GPATCH8, GPBP1, GPHN, GPR155, GPR34, GPSM3, GSAP, GSE1, GSN, GSTO1, GTF2I, GUK1, GZMB, GZMM, H1-2, H2AC19, H2AJ, H2AZ2, HAVCR2, HCLS1, HCST, HDAC9, HDLBP, HECA, HECTD1, HERC1, HERPUD2, HES1, HES4, HIGD2A, HINT1, HIPK2, HIPK3, HLA-B, HLA-C, HLA-DMB, HLA-DPA1, HLA-DPB1, HLA-DQA1, HLA-DQB1, HLA-DRA, HLA-DRB1, HLA-E, HM13, HMGB1, HMGB2, HNRNPA1, HNRNPH1, HNRNPH3, HNRNPM, HNRNPR, HNRNPU, HP1BP3, HSH2D, HSP90AA1, HSP90AB1, HSPA1A, HSPA1B, HSPA5, HSPA8, HSPB1, HSPD1, HSPE1, HSPH1, HYCC1, ICAM2, ICAM3, IER2, IER3, IER5, IFI16, IFITM1, IFITM3, IFNAR1, IFNGR1, IGFBP4, IGFBP5, IGFBP7, IKZF2, IKZF3, IL10, IL10RB, IL18RAP, IL1A, IL1B, IL32, IL6ST, IL7R, IMMP2L, INPP4A, INPP4B, INPP5A, INTS6, IPO5, IQSEC1, IRF1, IRS2, ISG20, ITFG1, ITGB1, ITPR2, ITPRIP, JAK1, JAK2, JAML, JMJD1C, JMY, JOSD1, JUN, JUNB, JUND, KANSL1, KANSL1L, KAT6A, KCNAB2, KCNN4, KCNQ1, KCTD10, KDM4B, KDM4C, KIDINS220, KIF13A, KLF10, KLF12, KLF2, KLF3, KLF6, KLHL21, KLRB1, KLRC1, KLRF1, KMO, KMT2A, KMT2C, KTN1, LAIR2, LAMTOR4, LAMTOR5, LAP3, LARP1B, LATS2, LDB2, LDHA, LDLR, LDLRAD3, LDLRAD4, LGALS1, LGALS3, LGALS9, LILRA2, LILRA5, LILRB1, LILRB3, LMNA, LMTK1, LONP2, LONRF1, LPAR6, LPCAT1, LPP, LRBA, LRCH1, LRRC25, LSM14A, LTA4H, LUC7L3, LYST, MAF, MAFB, MALT1, MAML3, MAMLD1, MAN1A1, MANF, MAP2K3, MAP3K2, MAP3K20, MAP3K8, MAP4, MAPK8, MARCHF1, MARCHF6, MARCKSL1, MAT2A, MATK, MBNL1, MBP, MCEMP1, MCL1, MCTP2, MCUB, MED1, MEF2A, MEF2C, MEIS2, METRNL, MFSD2A, MGLL, MGP, MICU1, MIF, MIMS1, MIS18BP1, MKLN1, MLX, MMP9, MOB3B, MON2, MRPL10, MRPL33, MRTFA, MSANTD3, MSL3, MSR1, MT-ATP8, MT-CO1, MT-CO2, MT-CO3, MT-ND1, MT-ND2, MT-ND3, MT-ND4L, MT-ND5, MT-ND6, MT2A, MTF1, MXD1, MYADM, MYBL1, MYC, MYCBP2, MYDGF, MYL6, MYO1G, MYO9A, MYOM2, MZT2B, N4BP2L2, NABP1, NACA, NAP1L1, NBAS, NBEAL1, NCF2, NCOA1, NCOA2, NCOR1, NCOR2, NDEL1, NDUFA13, NDUFB1, NDUFB11, NDUFB8, NEDD9, NEGR1, NEK1, NEMF, NFIA, NFIC, NFKB2, NFKBIA, NFKBID, NFKBIZ, NFYC, NHERF1, NIBAN1, NIBAN2, NKG7, NKTR, NLRC5, NLRP1, NME2, NOL4L, NOP53, NPM1, NR4A1, NR4A2, NR4A3, NRIP3, NSD1, NUCB1, NUCKS1, NUCLEOLIN, NUFIP2, NUMB, OGA, OLR1, OPA1, OSBPL9, OST4, OTUD1, OXR1, P2RX4, P2RY6, P4HB, PABPC1, PADI4, PALLD, PAM, PARP14, PARP8, PATJ, PAXX, PBRM1, PBX1, PCF11, PCGF5, PCM1, PCMTD1, PCNX4, PDCD4, PDE2A, PDE3B, PDE4A, PDE4B, PDE7A, PDE8A, PDLIM5, PDXDC1, PEBP1, PEDS1, PELI2, PET100, PFDN5, PGLS, PHACTR1, PHF14, PHF20, PHF21A, PHF3, PHIP, PHLDA1, PHLDA2, PHTF2, PI4KA, PID1, PIK3IP1, PIK3R1, PIM3, PIP4K2A, PITPNB, PITPNC1, PKIB, PLCB1, PLCG2, PLCL1, PLCL2, PLEC, PLEK, PLEKHA2, PLEKHG2, PLIN2, PLK3, PLP2, PLSCR1, PLXDC2, PLXNC1, PMAIP1, PMEPA1, PMP22, PNISR, PNN, PNP, POLD4, POLR2A, POLR2J3, POR, POU2F1, PPARD, PPCDC, PPIA, PPIB, PPIF, PPIG, PPP1R10, PPP1R12B, PPP1R14B, PPP1R15B, PPP1R16B, PPP2CB, PPP2R5C, PPP3CA, PPP3CB, PRCP, PRDM1, PRDM8, PRDX5, PRF1, PRKAG2, PRKDC, PRMT2, PRP4K, PRR13, PRRC2B, PSMB1, PSMB10, PSMB3, PSMB4, PSME2, PSPC1, PSTPIP2, PTEN, PTGER4, PTGS2, PTK2B, PTMS, PTPN12, PTPN2, PTPN22, PTPN6, PTPRC, PUM2, PYCARD, PZP, QSOX1, RAB11A, RAB20, RAB31, RAB6A, RABEP1, RABGAP1, RABGAP1L, RABL6, RACK1, RAD51B, RALGAPA1, RALGAPA2, RANBP2, RANBP9, RAPH1, RASA1, RASA2, RASGEF1B, RASGRP1, RB1, RBFOX2, RBKS, RBM25, RBM27, RBM39, RBM6, RBMS3, RBMX, RBP7, RBPJ, RCN1, RDX, REL, RELT, RERE, RESF1, RETN, REV3L, RFX2, RFX3, RGCC, RGS19, RGS2, RHOH, RHOQ, RIF1, RIN2, RIPOR2, RIT1, RLIM, RNF130, RNF19A, RNF213, RNF216, RNF24, ROCK1, ROCK2, ROMO1, RORA, RP2, RPL10, RPL10A, RPL11, RPL12, RPL13, RPL13A, RPL14, RPL15, RPL17, RPL18, RPL18A, RPL19, RPL21, RPL22, RPL22L1, RPL23A, RPL24, RPL26, RPL27, RPL27A, RPL28, RPL29, RPL3, RPL30, RPL32, RPL34, RPL35, RPL35A, RPL36, RPL36A, RPL36AL, RPL37, RPL37A, RPL39, RPL41, RPL6, RPL7, RPL7A, RPL8, RPL9, RPLP0, RPLP1, RPLP2, RPS12, RPS13, RPS14, RPS15, RPS15A, RPS16, RPS17, RPS18, RPS19, RPS2, RPS21, RPS23, RPS25, RPS26, RPS27, RPS27A, RPS28, RPS29, RPS3, RPS3A, RPS4X, RPS5, RPS6, RPS7, RPS8, RPS9, RPSA, RRAS2, RREB1, RSRC1, RUNX1, RUNX3, S100A10, S100A11, S100A12, S100A4, S100A6, S100A8, S100A9, SAMD3, SAMD4A, SAMHD1, SAMSN1, SAP30, SAT1, SBNO2, SCAF11, SCAF8, SCAPER, SCLT1, SCML4, SCP2, SCUBE2, SDC4, SDCCAG8, SEC14L1, SECISBP2, SEH1L, SELL, SEMA4A, SEMA6B, SENP5, SENP6, SENP7, SERF2, SERINC5, SERPINB2, SERPINB8, SERTAD1, SESN1, SETBP1, SETD2, SF1, SF3B5, SFMBT2, SGK1, SGMS2, SH2B3, SH3BGRL3, SH3BP2, SH3KBP1, SH3PXD2B, SHKBP1, SIGLEC10, SIK2, SIN3A, SIPA1, SIPA1L3, SIRAL2, SIRPA, SKAP1, SKAP2, SLA, SLA2, SLAMF1, SLC11A1, SLC16A3, SLC25A5, SLC25A6, SLC2A3, SLC2A6, SLC3A2, SLC41A2, SLC49A4, SLC4A4, SLC60A2, SLC7A1, SLC7A11, SLC7A5, SLC7A7, SLC8A1, SLC9A8, SLC9A9, SLFN5, SMAP2, SMARCA2, SMARCC1, SMC5, SMCHD1, SMG1, SMG6, SMIM14, SMURF2, SMYD3, SNRPB, SNX10, SNX18, SNX29, SNX6, SOCS3, SOD2, SORL1, SORT1, SPARCL1, SPECC1L, SPEN, SPG7, SPIDR, SPN, SPON2, SPRED1, SPRED2, SPTBN1, SRGN, SRRM2, SRSF11, SRSF5, SS18, SSBP2, SSH1, SSH2, SSR4, ST13, STAG1, STAG2, STARD13, STAT1, STAT3, STAT4, STAU1, STIM1, STK17A, STK3, STK38L, STK4, STX12, STX18, STXBP2, SUB1, SUGP2, SULF2, SUSD1, SVIL, SYK, SYNCRIP, SYNE1, SYNJ2, SYTL3, TACC1, TAMALIN, TANC2, TANK, TASOR, TATDN2, TBC1D1, TBC1D22A, TBC1D4, TBC1D5, TBL1XR1, TCF12, TCF4, TCIRG1, TENT5A, TES, TFCP2, TGFBR1, TGFBR3, THADA, THBD, THEMIS, THOC2, THRAP3, TIAM1, TIMP1, TIMP2, TIMP3, TIPARP, TJP2, TLE1, TLN1, TLR1, TM9SF3, TMBIM6, TMEM131, TMEM131L, TMEM258, TMEM38B, TMIGD2, TMSB10, TMTC1, TNFAIP2, TNFAIP3, TNFAIP6, TNFAIP8, TNFSF13B, TNIP1, TNIP3, TNRC18, TNRC6A, TNRC6B, TNRC6C, TNS1, TOP1, TOP2B, TOX, TPM2, TPR, TPRA1, TPT1, TRAF3, TRAF3IP3, TRAK1, TRAPPC9, TREM1, TRERF1, TRIM44, TRPS1, TSC22D1, TSC22D2, TSC22D3, TSHZ2, TSPAN14, TSPYL2, TTC17, TTC3, TTYH3, TUBA1B, TUBA4A, TUBB6, TXK, TXN, TXNDC11, TXNIP, TXNRD1, TYROBP, U2AF1, U2SURP, UBA52, UBALD2, UBASH3B, UBB, UBC, UBE2S, UBR1, UCP2, UPP1, UQCR10, UQCR11, USP24, USP34, USP36, USP37, USP9X, UST, UTRN, UVRAG, UXT, VAV2, VAV3, VIM, VPS13B, VPS13C, VPS37B, VSIR, WASHC4, WDR1, WDR7, WDR70, WIPF1, WNK1, WSB1, WWOX, XBP1, XCL1, XRN1, XYLT1, YBX1, ZBTB1, ZBTB16, ZBTB20, ZBTB35, ZBTB38, ZBTB43, ZC3H13, ZC3HAV1, ZCCHC7, ZEB1, ZFHX3, ZFP36, ZFP36L1, ZFP36L2, ZFPM2, ZFYVE16, ZMYM2, ZNF106, ZNF148, ZNF217, ZNF277, ZNF292, ZNF331, ZNF410, ZNF438, ZNF516, ZNF638, ZNF644, ZNF706, ZNF721, ZNF831, ZRANB2, ZSWIM6
